Paper: PMC8730729 (part 1 of 3)
Source: Rummagene, which extracts columns of genes from supplementary tables. Genes are given as human symbols even where the study used another organism, and not in the table's order.

Column: elife-74538-supp1.xlsx-FHIP1A-C-Unnamed_0
Caption: numerous unique hits present in each FHIP dataset (Figure 1C, Figure 1—figure supplement 1B, **Supplementary file 1**)  BioID2 mass spectrometry datasets.All BioID2 mass spectrometry data referenced in the manuscript in Figure 1C, Figure 1—figure supplement 1B, C, Figures 2A, 5A and 6A, and Figure 6—figure supplement 1A. The first five tabs correspond to the FHIP1A, FHIP1B, FHIP2A, FHIP2B, and Hook2 carboxy-terminal BioID2 datasets from this study. The sixth and seventh tabs are the Hook1 and Hook3 carboxy-terminal datasets from Redwine et al., 2017 for comparison
Genes (1535): AAAS AAK1 AAR2 AARS1 ABCE1 ABCF1 ABCF2 ABI1 ACACA ACACB ACADM ACIN1 ACLY ACSL3 ACTG1 ACTL6A ACTN4 ACTR1A ACTR3 ADD1 ADD3 ADGRL2 AFDN AFG2B AFTPH AGFG1 AGO2 AGTPBP1 AHCTF1 AHNAK AHNAK2 AIF1L AIMP1 AIMP2 AKAP1 AKAP11 AKAP12 AKAP13 AKAP8 AKAP8L AKAP9 AKTIP ALB ALDH18A1 ALG1 ALMS1 ALYREF ANAPC1 ANAPC4 ANAPC5 ANAPC7 ANKHD1 ANKLE2 ANKRD17 ANKRD27 ANKRD28 ANKRD52 ANKS1A ANXA2 AP1B1 AP1G1 AP1M1 AP2B1 AP2M1 AP3B1 AP3D1 AP3M1 AP4B1 AP4E1 AP4M1 APBB1 APC APOA1 APPL1 ARCN1 ARFGAP1 ARFGAP2 ARFGEF2 ARFGEF3 ARFIP2 ARGLU1 ARHGAP1 ARHGAP21 ARHGAP29 ARHGAP35 ARHGEF10 ARHGEF16 ARHGEF28 ARHGEF7 ARK2N ARL2 ARL6IP4 ARMC8 ASCC3 ASH2L ASPH ATF7IP ATG2B ATP13A3 ATP1A1 ATP1B3 ATP2A2 ATP2B1 ATP5F1A ATP5F1B ATP5F1C ATP5MF ATP5PB ATP5PO ATP6V1A ATP6V1B2 ATP6V1G1 ATP9A ATXN2L AURKB BACH1 BACH2 BAG2 BAP1 BCAS2 BCAS3 BCCIP BCLAF1 BCR BICD2 BIRC6 BLTP3A BLTP3B BOD1L1 BORCS6 BRCA1 BRCA2 BRIP1 BRIX1 BTF3 BUB1 BUB1B BUB3 BYSL BZW1 C1QBP C1orf35 C8orf33 CACYBP CAD CALD1 CALM1 CAMK2D CAMK2G CAMSAP1 CAMSAP2 CAMSAP3 CANX CAP1 CAPZA1 CAPZA2 CAPZB CARD8 CAST CBX3 CC2D1A CCAR1 CCAR2 CCDC124 CCDC43 CCDC6 CCDC8 CCDC88A CCDC97 CCNK CCNT1 CCP110 CCT2 CCT3 CCT4 CCT5 CCT6A CCT7 CCT8 CD2AP CD2BP2 CDC16 CDC23 CDC27 CDC37 CDC42BPA CDC42EP1 CDC5L CDC73 CDCA2 CDIPT CDK1 CDK12 CDK5RAP2 CDK7 CDK9 CDKAL1 CDKN2A CDR2 CDR2L CDV3 CEP131 CEP164 CEP170 CEP192 CEP350 CEP43 CEP78 CEP85 CEP97 CERS2 CETN2 CFAP20 CFAP410 CFDP1 CFL1 CGN CHAMP1 CHD4 CHERP CHLSN CHMP4B CHORDC1 CHP1 CHUK CIAPIN1 CIC CIRSR CKAP5 CKB CLASP2 CLCC1 CLEC16A CLINT1 CLMN CLSPN CLTC CNN2 CNN3 CNOT1 CNOT10 CNOT11 CNOT12 CNOT2 CNOT9 COBLL1 COPA COPB1 COPB2 COPG2 COPS2 COPS3 COPS4 COPS5 COPS6 COPS7A COPS8 CORO1C COX4I1 COXFA4 CPAP CPD CPSF1 CPSF2 CPSF6 CPSF7 CRKL CRNKL1 CRYBG3 CSDE1 CSE1L CSNK1A1 CSNK1E CSNK2A1 CSNK2A2 CSNK2B CTNNB1 CTNND1 CTPS1 CTR9 CTTN CUL4B CWC25 CXXC1 CYFIP1 CYFIP2 DARS1 DBNL DBT DCD DCP1A DCP1B DCTN1 DCTN2 DDB1 DDHD1 DDOST DDX1 DDX17 DDX18 DDX19B DDX20 DDX21 DDX23 DDX24 DDX3X DDX41 DDX42 DDX46 DDX5 DDX55 DDX6 DENND4A DENND4C DENND5B DHX15 DHX29 DHX30 DHX38 DHX40 DHX9 DIABLO DIAPH1 DICER1 DIDO1 DIP2B DIS3L DKC1 DLST DNAAF10 DNAJA1 DNAJA2 DNAJA3 DNAJB1 DNAJB6 DNAJC13 DNM1L DNMBP DOCK7 DOP1A DOP1B DPCD DPY30 DPYSL2 DPYSL3 DSC1 DSG1 DSG2 DSN1 DSP DST DVL1 DVL2 DVL3 DYNC1H1 DYNC1LI2 DYNLL2 E2F4 EBNA1BP2 ECD ECE1 ECH1 ECHDC1 ECPAS EDC3 EDC4 EEF1A1 EEF1B2 EEF1D EEF1E1 EEF1G EEF2 EFHD2 EFL1 EFTUD2 EHBP1 EIF2S3 EIF3A EIF3B EIF3C EIF3D EIF3E EIF3F EIF3G EIF3H EIF3I EIF3K EIF3L EIF3M EIF4A1 EIF4B EIF4E EIF4E2 EIF4G1 EIF4G2 EIF4G3 EIF5 EIF5A EIF5B ELAC2 ELOB ELP1 ELP3 ELP4 ELP6 EMC1 EMD ENAH ENTR1 EPB41 EPB41L2 EPB41L3 EPB41L5 EPPK1 EPRS1 EPS15 EPS15L1 ERBIN ERC1 ERCC1 ERCC4 ERCC5 ERCC6L ERLIN2 ESF1 ESYT1 ESYT2 EWSR1 EXOSC1 EXOSC10 EXOSC2 EXOSC3 EXOSC4 EXOSC5 EXOSC6 EXOSC7 EXOSC8 EXOSC9 FAAP20 FAM114A2 FAM133B FAM135A FAM171A1 FAM91A1 FANCI FARSA FASN FASTKD5 FAU FBL FERMT2 FHIP1A FHIP1B FHL1 FHOD1 FIGNL1 FIP1L1 FLG2 FLII FLNA FLOT1 FLOT2 FMC1 FRG1 FRYL FTSJ3 FXR1 G3BP1 G3BP2 GAK GAPDH GAPVD1 GARRE1 GART GATAD2B GBF1 GCDH GCFC2 GCN1 GEMIN4 GEMIN5 GGA1 GID8 GIGYF2 GIT1 GIT2 GLO1 GLUD1 GMEB1 GMEB2 GNAS GNL2 GNL3 GNPDA1 GOLGA2 GOLGA3 GOLGA4 GOLGA5 GOLGB1 GPATCH1 GPATCH8 GPHN GPKOW GPN1 GPS1 GSE1 GSPT1 GTF2F1 GTF2F2 GTF2I GTF3C1 GTF3C3 GTF3C4 GTF3C5 H1-10 H1-4 H2BC14 H3-3A H4C1 HACD3 HACL2 HADHA HADHB HAT1 HAUS1 HAUS2 HAUS3 HAUS4 HAUS5 HAUS6 HAUS7 HAUS8 HBA1 HBB HBS1L HCFC1 HDAC1 HDAC2 HDAC3 HDGFL2 HDLBP HECTD1 HELZ HERC1 HERC2 HEXIM1 HGS HLA-B HLCS HM13 HNRNPA1 HNRNPA2B1 HNRNPC HNRNPD HNRNPF HNRNPH1 HNRNPK HNRNPL HNRNPM HNRNPR HNRNPU HNRNPUL1 HOOK1 HOOK3 HRNR HSBP1 HSD17B10 HSD17B12 HSP90AA1 HSP90AB1 HSPA1A HSPA4 HSPA5 HSPA8 HSPA9 HSPD1 HSPH1 HTATSF1 HTT HUWE1 IARS1 IDH3B IFT22 IFT25 IFT27 IFT46 IFT52 IFT56 IFT70A IFT74 IFT81 IFT88 IGF2BP1 IGF2BP3 IGF2R ILF2 ILF3 ILKAP IMPDH2 INF2 INPP5F INPPL1 INTS1 INTU IPO7 IPO8 IPO9 IQGAP1 IQSEC1 IRAK1 IRS4 IST1 JPT1 JPT2 JUP KARS1 KCNQ5 KDM3B KHSRP KIAA0319L KIAA1143 KIAA1671 KIDINS220 KIF11 KIF13A KIF15 KIF1B KIF20B KIF21A KIF23 KIF5A KIF5B KIF5C KIFBP KLC1 KLC2 KLC3 KLC4 KMT2A KMT2D KNL1 KNOP1 KNSTRN KNTC1 KPNA2 KPNA4 KPNA6 KPNB1 KRT1 KRT10 KRT13 KRT14 KRT16 KRT17 KRT18 KRT19 KRT2 KRT3 KRT31 KRT32 KRT33A KRT33B KRT34 KRT4 KRT5 KRT6A KRT77 KRT78 KRT8 KRT82 KRT83 KRT85 KRT86 KRT9 KRTAP11-1 KRTAP4-3 LARP1 LARP7 LARS1 LAS1L LBR LDHB LGALS3BP LIG1 LIMA1 LIMD1 LNPEP LPCAT1 LPP LRBA LRP2 LRRC15 LRRC40 LRRC59 LRRFIP1 LSM14A LSM3 LTN1 LTV1 LUC7L LUC7L2 LUC7L3 LYAR LYPLA2 LYZ MACF1 MAEA MAGED1 MAGED2 MAIP1 MAML1 MAP1A MAP1B MAP1S MAP3K10 MAP3K7 MAP4 MAP7 MAP7D3 MAPKAP1 MAPRE1 MARCKS MARK3 MAST2 MASTL MATR3 MAVS MBD3 MCCC1 MCCC2 MCM3AP MCM4 MCM7 MDC1 MED1 MEPCE MIA3 MIS12 MKI67 MKLN1 MLF2 MNAT1 MOB4 MOCS2 MON2 MOV10 MPDZ MPHOSPH9 MPP1 MPRIP MRE11 MRGBP MRPL37 MRPL41 MRPS12 MRPS14 MRPS28 MRPS34 MRTFA MRTFB MSH6 MTA1 MTA2 MTAP MTMR4 MTOR MTR MTREX MTUS1 MYBBP1A MYH10 MYH9 MYL12B MYL6 MYO1B MYO6 MYO9B N4BP1 N4BP2 NACA NACC1 NAE1 NANP NANS NAP1L1 NAP1L4 NARS1 NASP NAT10 NAV1 NBN NCAPD2 NCAPG NCAPH NCKAP1 NCOA2 NCOR1 NCOR2 NDC80 NDUFA9 NEK9 NELFA NFKB1 NFKBIE NINL NIP7 NKAP NKRF NME2 NOC4L NOL6 NOL8 NOL9 NOLC1 NONO NOP2 NOP56 NOP58 NPM1 NR3C1 NRBP1 NSFL1C NSL1 NSRP1 NSUN2 NT5C2 NT5DC1 NT5DC2 NUCLEOLIN NUDC NUDT21 NUDT5 NUF2 NUFIP2 NUMA1 NUP107 NUP133 NUP153 NUP155 NUP188 NUP205 NUP214 NUP50 NUP54 NUP58 NUP62 NUP88 NUP93 NUP98 NXF1 OBI1 OBSL1 OCRL OFD1 OGA OGT OSBPL11 OSBPL3 OSBPL9 OTUD4 P4HA1 PABPC1 PABPC4 PAF1 PAICS PAIP1 PAK2 PALD1 PALLD PALS1 PAPOLA PARD3 PARN PARP1 PASK PC PCBP1 PCBP2 PCCA PCCB PCM1 PCMT1 PCNP PCNT PCYT1A PDAP1 PDCD5 PDCL3 PDE4DIP PDLIM1 PDLIM5 PDXDC1 PDZD8 PEAK1 PEBP1 PER1 PEX5 PFAS PFDN1 PFDN2 PFDN5 PFDN6 PFKL PFKM PFKP PGAM1 PGAM5 PGD PHACTR4 PHAF1 PHAX PHB1 PHB2 PHF5A PHGDH PHKA1 PI4KA PIAS2 PICALM PIGK PIGS PIH1D1 PIK3C3 PIK3R4 PKM PKN2 PKP1 PKP2 PLEC PLK1 PMF1 PNN POLA1 POLA2 POLD1 POLD3 POLR1C POLR2B POLR2C POLR2E POLR3A POLR3B POLR3C POLR3F PPAN PPFIA1 PPIL4 PPM1G PPP1CA PPP1CC PPP1R10 PPP1R12A PPP1R2 PPP2CA PPP2R1A PPP2R3A PPP2R3C PPP2R5C PPP4C PPP4R2 PPP4R3A PPP6C PPP6R1 PPP6R2 PPP6R3 PRCC PRDX1 PRDX6 PRIM2 PRKAA1 PRKACA PRKACB PRKAG1 PRKAR1A PRKAR2A PRKAR2B PRKDC PRMT1 PRMT5 PRMT7 PRP4K PRPF19 PRPF3 PRPF31 PRPF38A PRPF4 PRPF40A PRPF8 PRR14L PRR5 PRRC2A PRRC2B PRRC2C PSMC1 PSMC2 PSMC3 PSMC4 PSMC5 PSMC6 PSMD1 PSMD12 PSMD13 PSMD14 PSMD2 PSMD3 PSMD4 PSMD6 PSMD8 PSME3 PSME3IP1 PSPC1 PTBP1 PTPN1 PTPN11 PTPN13 PTPN14 PTPN23 PUF60 PUM1 PUM3 PWP2 PYCR2 PYCR3 QSER1 RAB11FIP1 RAB3GAP1 RAB3GAP2 RABEP1 RABGAP1 RABL6 RACGAP1 RAD50 RAE1 RAF1 RAI14 RALBP1 RAN RANBP1 RANBP2 RANBP3 RANBP9 RANGAP1 RAPGEF6 RARS1 RASAL2 RAVER1 RBBP4 RBBP5 RBBP6 RBBP7 RBL1 RBM10 RBM12 RBM14 RBM17 RBM20 RBM25 RBM27 RBM28 RBM34 RBM39 RBM4 RBMX RBSN RCE1 RCN2 RELA RELCH REPS1 RFC2 RFLNB RGPD1 RIC8A RICTOR RIF1 RIMBP3 RIMKLA RIOK1 RMND5A RNF10 RNPS1 RP9 RPA1 RPAP1 RPAP2 RPAP3 RPL10 RPL10A RPL11 RPL12 RPL13 RPL13A RPL14 RPL15 RPL17 RPL18 RPL18A RPL19 RPL21 RPL22 RPL23 RPL23A RPL24 RPL26 RPL27 RPL27A RPL28 RPL29 RPL3 RPL30 RPL31 RPL32 RPL34 RPL35A RPL36 RPL36A RPL37A RPL38 RPL4 RPL5 RPL6 RPL7 RPL7A RPL8 RPL9 RPLP0 RPLP1 RPLP2 RPN1 RPN2 RPP25L RPP30 RPRD2 RPS10 RPS11 RPS12 RPS13 RPS14 RPS15 RPS15A RPS16 RPS17 RPS18 RPS19 RPS2 RPS23 RPS24 RPS25 RPS26 RPS27 RPS27A RPS28 RPS3 RPS3A RPS4X RPS5 RPS6 RPS6KC1 RPS7 RPS8 RPS9 RRAGA RRM1 RRM2 RRP12 RRP15 RSL1D1 RTCB RTF1 RTN3 RTN4 RTRAF RUVBL1 RUVBL2 S100A7 S100A8 S100A9 SACK1B SACK1D SACK1H SAFB SALL2 SAMD4B SAMHD1 SANBR SAP18 SART1 SART3 SBNO1 SBSN SCAF8 SCAMP1 SCAMP3 SCRIB SDE2 SEC13 SEC16A SEC22B SEC23B SEC23IP SEC24A SEC61A1 SEMG1 SERBP1 SET SETD1A SETD1B SETD2 SETDB1 SF1 SF3A1 SF3A2 SF3A3 SF3B1 SF3B2 SF3B3 SF3B4 SF3B5 SF3B6 SFPQ SFSWAP SH3GL1 SHCBP1 SHMT2 SHTN1 SIGMAR1 SIN3A SIPA1L2 SIX5 SKA1 SKA2 SKA3 SKIC2 SKIC3 SKIC8 SLC16A1 SLC1A5 SLC25A10 SLC25A3 SLC25A5 SLC25A6 SLC38A1 SLC39A14 SLC3A2 SLC4A1AP SLC7A5 SLIT2 SLK SLMAP SLU7 SLX4 SMAP1 SMARCA4 SMARCC2 SMARCD2 SMARCE1 SMC2 SMC4 SMCHD1 SMN1 SNAP29 SNAP47 SNAPIN SNCA SNRNP200 SNRNP27 SNRNP40 SNRNP70 SNRPA1 SNRPB SNRPD1 SNRPD2 SNRPD3 SNRPE SNU13 SNW1 SNX1 SNX2 SNX3 SNX30 SNX4 SNX9 SON SPAG5 SPAG7 SPAG9 SPART SPC24 SPC25 SPDL1 SPNS1 SPTAN1 SPTBN1 SQSTM1 SREK1IP1 SRGAP2 SRP14 SRPK1 SRPRA SRRM1 SRRM2 SRSF11 SRSF2 SRSF3 SRSF6 SSB SSBP1 SSX2IP STAM STAT1 STAT3 STAU1 STAU2 STIL STIM1 STIP1 STK4 STMN1 STRAP STRIP1 STRN STRN3 STRN4 STUB1 STX7 SUB1 SUGP2 SUGT1 SUMO1 SUPT5H SUPT7L SURF4 SURF6 SYAP1 SYNCRIP SYNRG TAB1 TAB2 TAB3 TACC1 TACC3 TADA1 TAF1 TAF10 TAF12 TAF2 TAF4 TAF5 TAF5L TAF6 TAF6L TAF7 TAF8 TAF9B TAGLN2 TANC1 TARDBP TARS1 TARS2 TBC1D15 TBC1D4 TBC1D5 TBCB TBCE TBK1 TBL1XR1 TBPL1 TCOF1 TCP1 TELO2 TES TEX2 TFRC THEM6 THOC2 THOC6 THRAP3 TIMELESS TIMM50 TJP1 TJP2 TKT TLN1 TMEM161A TMEM33 TMF1 TMOD3 TMPO TMX1 TNPO1 TNRC6A TNRC6B TOP1 TP53 TP53BP1 TP53BP2 TPD52 TPD52L2 TPR TRAPPC5 TRIM25 TRIM28 TRIO TRIP11 TRIP12 TRIR TRMT1L TRPS1 TSC1 TSN TSNAX TSR1 TTC1 TTC28 TTF2 TTK TUBA1B TUBA1C TUBB TUBB4B TUBB6 TUFM U2AF1 U2AF2 U2SURP UBA1 UBAP2 UBAP2L UBE2I UBE2M UBE2O UBR4 UBR5 UBXN4 UFD1 UNC45A UPF1 UQCRC2 URB1 USO1 USP11 USP16 USP22 USP24 USP38 USP47 USP5 USP54 USP7 USP9X VAPA VAPB VARS1 VBP1 VCP VCPIP1 VIM VIRMA VKORC1 VPS13A VPS13C VPS45 VPS51 VSIG8 WAPL WARS1 WASHC2A WASHC2C WASHC3 WASHC4 WASHC5 WDCP WDHD1 WDR11 WDR13 WDR26 WDR33 WDR44 WDR45 WDR6 WDR62 WDR7 WDR70 WDR81 WDR82 WDR91 WIPI2 WNK1 WNK2 WNK3 WRAP73 WRNIP1 WTAP XAB2 XPO1 XPO5 XPO6 XRCC4 XRCC5 XRCC6 XRN1 XRN2 YBX1 YBX3 YEATS2 YPEL5 YTHDC2 YTHDF2 YWHAE YWHAZ ZBTB11 ZBTB2 ZBTB21 ZC3H18 ZC3HAV1 ZCCHC17 ZCCHC3 ZCCHC8 ZFP1 ZFP82 ZFR ZFYVE16 ZMYM1 ZMYM2 ZMYM4 ZNF106 ZNF250 ZNF281 ZNF318 ZNF460 ZNF552 ZNF638 ZRANB2 ZW10 ZYX

Column: elife-74538-supp1.xlsx-FHIP2A-C-Unnamed_0
Genes (2457): AAAS AAK1 AAR2 AARS1 AARSD1 AATF ABCB7 ABCD3 ABCE1 ABCF1 ABCF2 ABCF3 ABI1 ABI2 ABL2 ABLIM1 ACACA ACACB ACBD5 ACIN1 ACLY ACOT9 ACSL3 ACTA1 ACTG1 ACTL6A ACTN4 ACTR1A ACTR2 ACTR3 ADAR ADD1 ADD3 ADNP AFDN AFF4 AFG2A AFG2B AFTPH AGFG1 AGK AGO1 AGO2 AGRN AGTPBP1 AHCTF1 AHCY AHNAK AHNAK2 AHSA1 AIFM1 AIMP1 AIMP2 AKAP1 AKAP11 AKAP12 AKAP13 AKAP17A AKAP8L AKAP9 AKT2 AKTIP ALB ALDH18A1 ALDH1A2 ALDH1B1 ALDOA ALG1 ALMS1 ALYREF AMER1 ANAPC1 ANAPC4 ANAPC5 ANK3 ANKFY1 ANKHD1 ANKLE2 ANKRD11 ANKRD17 ANKRD26 ANKRD28 ANKRD52 ANKS1A ANKS3 ANLN ANXA1 ANXA11 ANXA2 ANXA6 ANXA7 AP1B1 AP1G1 AP1M1 AP2A1 AP2A2 AP2B1 AP2M1 AP3B1 AP3D1 AP3M1 AP3S1 APBB1 APC APOBEC3C APOD APRT AQR ARAF ARCN1 ARF3 ARF4 ARF5 ARFGAP1 ARFGAP2 ARFGEF3 ARFIP2 ARG1 ARGLU1 ARHGAP1 ARHGAP17 ARHGAP21 ARHGAP29 ARHGAP35 ARHGDIA ARHGEF1 ARHGEF16 ARHGEF18 ARHGEF2 ARHGEF7 ARID1A ARID2 ARID4A ARL1 ARL2 ARL6IP4 ARPC4 ASCC3 ASH2L ASNS ASPM ASXL2 ATAD3A ATAD3B ATAD5 ATF7IP ATG2A ATG2B ATP1A1 ATP2A2 ATP2C1 ATP5F1A ATP5F1B ATP5F1C ATP5MF ATP6V0A1 ATP6V0A2 ATP6V1A ATP6V1H ATRX ATXN10 ATXN2 ATXN2L ATXN3 ATXN7 ATXN7L1 ATXN7L3 AURKB BACC1 BACH1 BACH2 BAG2 BAIAP2L1 BANF1 BAP1 BAZ1A BAZ1B BBX BCAS2 BCAS3 BCCIP BCKDHB BCLAF1 BCOR BCORL1 BCR BET1 BET1L BICD1 BICD2 BICRA BIRC6 BLM BLTP3A BLTP3B BLVRA BMS1 BOD1L1 BORCS5 BORCS7 BPTF BRAP BRCA1 BRCA2 BRCC3 BRD2 BRD4 BRD7 BRD8 BRD9 BRIP1 BRIX1 BRPF1 BRWD1 BSDC1 BTAF1 BTF3 BTN1A1 BUB1B BUB3 BUD13 BYSL C19orf47 C1QBP C1orf35 CABIN1 CACTIN CACYBP CAD CALD1 CALM1 CAMK2D CAMK2G CAMSAP1 CAMSAP2 CAMSAP3 CAND1 CANX CAP1 CAPRIN1 CAPZA1 CAPZA2 CAPZB CARD8 CARMIL1 CASC3 CASP14 CASP8AP2 CAST CAT CAV1 CBLL1 CBX1 CBX2 CBX3 CBX5 CC2D1A CCAR1 CCAR2 CCDC124 CCDC18 CCDC186 CCDC43 CCDC6 CCDC61 CCDC8 CCDC85C CCDC88A CCNL2 CCNT1 CCP110 CCT2 CCT3 CCT4 CCT5 CCT6A CCT7 CCT8 CD2AP CD2BP2 CD59 CDC123 CDC16 CDC20 CDC23 CDC27 CDC40 CDC42BPA CDC42BPB CDC5L CDC73 CDCA2 CDIPT CDK1 CDK11B CDK12 CDK13 CDK2 CDK5RAP2 CDK7 CDK9 CDKN2A CDKN2AIP CDR2 CDR2L CDV3 CDYL CEBPZ CENPE CENPV CEP128 CEP131 CEP135 CEP152 CEP164 CEP170 CEP192 CEP350 CEP43 CEP55 CEP63 CEP85 CEP97 CFAP20 CFDP1 CFL1 CGN CGNL1 CHAF1A CHAF1B CHAMP1 CHCHD3 CHD4 CHD6 CHD7 CHD8 CHD9 CHERP CHLSN CHMP4B CHMP5 CHMP7 CHORDC1 CHTF8 CHTOP CHUK CIAPIN1 CIC CIT CKAP2 CKAP4 CKAP5 CKB CLASP2 CLEC16A CLINT1 CLK3 CLMN CLSPN CLTC CMAS CMPK1 CMTR1 CNBP CNN2 CNN3 CNOT1 CNOT10 CNOT11 CNOT12 CNOT2 CNOT3 CNOT6L CNOT7 CNOT8 CNOT9 CNTN1 COBL COBLL1 COIL COL18A1 COPA COPB1 COPB2 COPE COPG1 COPG2 COPS2 COPS3 COPS4 COPS7A COPS7B COPS8 COPZ1 COQ8A CORO1B CORO1C COXFA4 CPAP CPD CPNE2 CPNE3 CPNE8 CPSF1 CPSF2 CPSF4 CPSF6 CPSF7 CRKL CRNKL1 CRYBG3 CSDE1 CSE1L CSNK1A1 CSNK1E CSNK1G2 CSNK2A1 CSNK2A2 CSNK2B CTBP2 CTCF CTNNA1 CTNNAL1 CTNNB1 CTNND1 CTPS1 CTR9 CTTN CUEDC2 CUL3 CUL4A CUL4B CUX1 CWC15 CWC22 CWC27 CWF19L1 CYB5R3 CYFIP1 CYFIP2 CYLD CZIB DARS1 DARS2 DAZAP1 DBN1 DBNL DBT DCAF5 DCD DCP1A DCP1B DCTN1 DCTN2 DDHD1 DDOST DDRGK1 DDX1 DDX17 DDX18 DDX19B DDX20 DDX21 DDX23 DDX24 DDX27 DDX39A DDX3X DDX41 DDX42 DDX46 DDX47 DDX5 DDX50 DDX52 DDX54 DDX55 DDX56 DDX6 DEK DENND4A DENND4C DENND5B DGCR8 DHCR7 DHFR DHX15 DHX16 DHX29 DHX30 DHX33 DHX36 DHX38 DHX40 DHX57 DHX8 DHX9 DIAPH1 DIAPH2 DIAPH3 DICER1 DIDO1 DIMT1 DIP2B DIS3 DIS3L DKC1 DLAT DLD DLST DMAP1 DMXL1 DNAAF5 DNAJA1 DNAJA2 DNAJA3 DNAJB1 DNAJB6 DNAJC11 DNAJC13 DNAJC21 DNAJC9 DNM1L DNM2 DNMBP DNMT1 DNTTIP2 DOCK11 DOCK4 DOCK7 DOCK9 DOP1A DPCD DPF2 DPM1 DPP3 DPY30 DPYSL2 DPYSL3 DRG1 DRG2 DROSHA DSC2 DSG1 DSG2 DSP DST DVL1 DVL2 DVL3 DYNC1H1 DYNC1LI1 DYNC1LI2 DYNC2H1 DYNLL2 DYNLT1 EBNA1BP2 ECD ECH1 ECHDC1 ECHS1 ECPAS EDC3 EDC4 EDF1 EED EEF1A1 EEF1B2 EEF1D EEF1E1 EEF1G EEF2 EFHD2 EFL1 EFR3A EFTUD2 EHBP1 EHD4 EHMT1 EHMT2 EIF2AK2 EIF2B3 EIF2D EIF2S1 EIF2S2 EIF2S3 EIF3A EIF3B EIF3C EIF3D EIF3E EIF3F EIF3G EIF3H EIF3I EIF3J EIF3L EIF3M EIF4A1 EIF4A3 EIF4B EIF4E EIF4E2 EIF4ENIF1 EIF4G1 EIF4G2 EIF4G3 EIF4H EIF5 EIF5A EIF5B EIF6 ELAC2 ELAVL1 ELAVL2 ELL ELOA ELOB ELOVL1 ELP1 ELP4 ELP5 ELP6 EMC1 EMC3 EMD EMG1 EML4 EMSY ENAH ENO1 ENTR1 EP400 EPB41 EPB41L2 EPB41L3 EPB41L5 EPC1 EPC2 EPN1 EPPK1 EPRS1 EPS15 EPS15L1 ERBIN ERC1 ERCC1 ERCC4 ERCC5 ERCC6L ERH ERLIN1 ERLIN2 ESF1 ESRRA ESRRB ESS2 ESYT1 ESYT2 ETF1 EWSR1 EXOC2 EXOC4 EXOSC10 EXOSC2 EXOSC3 EXOSC4 EXOSC5 EXOSC6 EXOSC7 EXOSC8 EXOSC9 EZR FAAP20 FABP5 FAF2 FAM111B FAM114A2 FAM117B FAM120A FAM135A FAM171A1 FAM193A FAM219B FAM50A FAM53C FAM91A1 FANCI FAR1 FARP1 FARSA FARSB FASN FASTKD5 FAU FBL FBXO4 FBXO7 FEN1 FERMT2 FHIP1A FHIP1B FHIP2A FHL1 FHOD1 FIP1L1 FKBP15 FLG2 FLII FLNA FLNB FLOT1 FLOT2 FLYWCH2 FMR1 FNBP1 FNBP4 FOXK2 FRG1 FRS2 FRYL FTSJ1 FTSJ3 FUBP1 FUBP3 FUS FXR1 FXR2 FYN FYTTD1 G3BP1 G3BP2 GAB1 GABPA GAK GAMT GAPDH GAPVD1 GAR1 GART GATAD2A GATAD2B GBF1 GCFC2 GCLM GCN1 GEMIN4 GEMIN5 GEN1 GFPT1 GID8 GIGYF2 GIT1 GIT2 GJA1 GJC1 GK GLO1 GLUD1 GLYR1 GMPS GNAI2 GNAI3 GNAS GNB1 GNB2 GNE GNG12 GNL2 GNL3 GNPDA1 GOLGA2 GOLGA3 GOLGA4 GOLGA5 GOLGB1 GOLPH3 GOPC GORASP2 GOSR1 GOSR2 GPATCH1 GPATCH2 GPATCH4 GPATCH8 GPC1 GPC4 GPC6 GPI GPKOW GPN1 GPS1 GRAMD1A GRIP1 GRIPAP1 GRSF1 GSE1 GSK3A GSN GSPT1 GTF2E2 GTF2F1 GTF2H4 GTF2I GTF3C1 GTF3C3 GTF3C4 GTF3C5 GTPBP1 GTPBP4 GTSE1 H1-0 H1-10 H1-2 H1-3 H1-4 H2AX H2AZ2 H2BC13 H2BC3 H3C15 H4C1 HACD3 HACL2 HADHA HADHB HAT1 HAUS2 HAUS3 HAUS5 HAUS6 HAUS7 HAUS8 HBA1 HBB HBS1L HCFC1 HCFC2 HDAC1 HDAC2 HDAC3 HDGFL2 HDLBP HEATR1 HEATR5A HECTD1 HELLS HELZ HERC2 HERC5 HEXIM1 HIRA HIVEP1 HIVEP2 HLCS HMG20A HMGA1 HMGA2 HMGCS1 HMGXB4 HMMR HNRNPA0 HNRNPA1 HNRNPA2B1 HNRNPA3 HNRNPAB HNRNPC HNRNPD HNRNPDL HNRNPF HNRNPH1 HNRNPH2 HNRNPH3 HNRNPK HNRNPL HNRNPM HNRNPR HNRNPU HNRNPUL1 HOOK1 HOOK2 HOOK3 HP1BP3 HRNR HS1BP3 HSBP1 HSD17B10 HSD17B12 HSP90AA1 HSP90AB1 HSPA1A HSPA4 HSPA5 HSPA8 HSPA9 HSPB1 HSPD1 HSPE1 HSPH1 HTT HUWE1 HYOU1 IARS1 IARS2 IBTK ICE1 ICE2 IDH3B IDI1 IFT22 IFT27 IFT46 IFT52 IFT56 IFT70A IFT74 IFT81 IGF2BP1 IGF2BP2 IGF2BP3 IGF2R IK IKBKG ILF2 ILF3 ILKAP IMMT INA INCENP ING3 INO80 INPP5F INPPL1 INTS1 INTS12 INTS3 INTS7 INTU IPO11 IPO7 IPO8 IPO9 IQCB1 IQGAP1 IQGAP3 IRAK1 IRF2BP2 IRS4 IST1 ITCH ITPR2 ITPRID2 ITSN1 ITSN2 JCAD JMJD1C JPT1 JPT2 JUP KANSL3 KARS1 KAT5 KAT6A KCNQ5 KDELR1 KDM1A KDM2A KDM2B KDM3B KDM5A KDM6A KHDRBS1 KHSRP KIAA0232 KIAA0319L KIAA1671 KIDINS220 KIF11 KIF14 KIF15 KIF1A KIF1B KIF1C KIF20B KIF21A KIF22 KIF23 KIF2A KIF4A KIF5B KIF5C KIFBP KLC1 KLC2 KLC3 KLC4 KLHL15 KLHL5 KLHL7 KMT2A KMT2B KMT2C KMT2D KNL1 KNOP1 KNTC1 KPLCE KPNA1 KPNA2 KPNA4 KPNA6 KPNB1 KPRP KRI1 KRR1 KRT1 KRT10 KRT13 KRT14 KRT16 KRT17 KRT18 KRT19 KRT2 KRT23 KRT3 KRT4 KRT5 KRT6A KRT6B KRT6C KRT71 KRT73 KRT77 KRT78 KRT8 KRT80 KRT84 KRT9 KTN1 L3MBTL2 L3MBTL3 LAMB1 LARP1 LARP4 LARP4B LARP7 LARS1 LAS1L LATS1 LBR LDHA LDHB LEMD3 LENG8 LEO1 LGALS3BP LGALS7 LGALS8 LIG1 LIG3 LIMA1 LIMD1 LIN54 LIN9 LLGL1 LMNA LMNB1 LMNB2 LNPEP LPL LPP LRBA LRIF1 LRPPRC LRRC40 LRRC59 LRRFIP1 LRWD1 LSG1 LSM12 LSM14B LSM2 LTN1 LTV1 LUC7L LUC7L2 LUC7L3 LUZP1 LYAR LYN LYPLA2 LZTS2 MACF1 MACO1 MACROH2A1 MACROH2A2 MADD MAEA MAGED1 MAGED2 MAML1 MAP1A MAP1B MAP2 MAP2K1 MAP2K3 MAP3K10 MAP3K7 MAP4 MAP4K4 MAP7 MAP7D3 MAPKAP1 MAPRE1 MAPRE2 MARCKS MAST2 MASTL MAT2A MATR3 MAVS MBD2 MBD3 MCCC1 MCCC2 MCM2 MCM3 MCM3AP MCM4 MCM5 MCM6 MCM7 MCRIP1 MCRIP2 MCU MDC1 MDN1 MED1 MED12 MED14 MED19 MED20 MED27 MED4 MEPCE MFAP1 MGA MIA3 MKI67 MLF2 MLH1 MLLT6 MMS19 MNAT1 MOB4 MOCS2 MON2 MORC2 MORF4L1 MORF4L2 MOV10 MOXD1 MPDU1 MPDZ MPHOSPH9 MPP1 MPRIP MRE11 MRGBP MRI1 MRPL16 MRPL37 MRPL4 MRPL41 MRPL44 MRPS28 MRPS5 MRTFA MRTFB MRTO4 MSH2 MSH3 MSH6 MSL1 MSN MT-CO2 MTA1 MTA2 MTA3 MTAP MTCL2 MTDH MTF2 MTHFD1 MTMR12 MTMR4 MTOR MTPAP MTR MTREX MTUS1 MTX2 MTX3 MYBBP1A MYBL2 MYCBP2 MYH10 MYH9 MYL12A MYL6 MYL6B MYO18A MYO1B MYO1C MYO1D MYO1E MYO5A MYO6 MYO9A N4BP1 N4BP2 NAA10 NACA NAE1 NAMPT NANS NAP1L1 NAP1L4 NAPG NARS1 NASP NAT10 NAV1 NBEA NBN NCAPD2 NCAPD3 NCAPG NCAPG2 NCAPH NCBP1 NCCRP1 NCKAP1 NCLN NCOA2 NCOA6 NCOR1 NCOR2 NDC1 NDC80 NDUFA10 NDUFA9 NECAP2 NEDD1 NEDD4L NEFL NEK1 NEK7 NEK9 NELFA NELFE NF1 NFATC2IP NFKB1 NFKBIE NFRKB NHLRC2 NHP2 NHSL1 NIBAN2 NIFK NIP7 NIPBL NKAP NKRF NMD3 NME2 NOC2L NOC3L NOC4L NOL10 NOL11 NOL6 NOL8 NOL9 NOLC1 NONO NOP10 NOP14 NOP2 NOP56 NOP58 NPAT NPEPPS NPLOC4 NPM1 NPM3 NR3C1 NSA2 NSD1 NSD2 NSD3 NSDHL NSF NSFL1C NSMCE1 NSRP1 NSUN2 NT5C2 NT5DC2 NUBP2 NUCLEOLIN NUDC NUDT21 NUDT5 NUFIP2 NUMA1 NUP107 NUP133 NUP153 NUP155 NUP160 NUP188 NUP205 NUP214 NUP50 NUP54 NUP58 NUP62 NUP85 NUP88 NUP93 NUP98 NVL NXF1 OAT OBI1 OCIAD1 OCRL ODF2 OFD1 OGA OGFOD1 OGT ORC2 ORC3 ORC5 OSBPL11 OSBPL3 OSBPL8 OSBPL9 OTUD4 P4HA1 PA2G4 PABPC1 PABPC4 PABPN1 PACS1 PAF1 PAG1 PAICS PAIP1 PAK1IP1 PAK2 PAK4 PALD1 PALLD PAN2 PAPOLA PARD3 PARG PARN PARP1 PASK PATJ PAXBP1 PAXIP1 PBRM1 PC PCBP1 PCBP2 PCCA PCCB PCF11 PCGF1 PCGF6 PCID2 PCM1 PCMT1 PCNA PCNP PCNT PDAP1 PDCD11 PDCD4 PDCD5 PDCD6 PDCD6IP PDCL PDCL3 PDE4DIP PDHB PDLIM1 PDLIM3 PDLIM5 PDS5A PDS5B PDXDC1 PEAK1 PEBP1 PEG10 PELO PEPD PER1 PES1 PEX14 PEX5 PFAS PFDN1 PFDN2 PFDN5 PFDN6 PFKL PFKM PFKP PGAM1 PGAM5 PGD PHACTR4 PHAF1 PHAX PHB1 PHB2 PHF12 PHF2 PHF3 PHF6 PHF8 PHGDH PHIP PHKA1 PI4KA PIAS1 PIAS2 PICALM PIH1D1 PIK3C2A PIK3C3 PIK3R1 PIK3R4 PINX1 PIP PIP5K1A PKM PKN2 PKP1 PKP2 PKP4 PLA2G4A PLCB1 PLCB4 PLCH1 PLEC PLEKHA5 PLIN3 PLK1 PLOD1 PLRG1 PMS1 PMS2 PNN POGZ POLA1 POLA2 POLD1 POLD3 POLDIP3 POLQ POLR1A POLR1B POLR1C POLR1D POLR1E POLR1G POLR2A POLR2B POLR3A POLR3C POLR3D POM121C POP1 POP4 POP7 PPAN PPFIA1 PPHLN1 PPIA PPIG PPIH PPIL1 PPIL2 PPIL4 PPIP5K2 PPM1A PPM1F PPM1G PPP1CA PPP1CB PPP1CC PPP1R10 PPP1R12A PPP1R2 PPP1R8 PPP1R9A PPP2R1A PPP2R3A PPP2R5D PPP4C PPP4R3A PPP6C PPP6R1 PPP6R2 PPP6R3 PRCC PRDM2 PRDX1 PRDX2 PRDX6 PRICKLE3 PRIM1 PRIM2 PRKAA1 PRKACB PRKAG1 PRKAR2A PRKAR2B PRKCA PRKCI PRKD1 PRKDC PRKRA PRMT1 PRMT5 PRMT7 PRP4K PRPF19 PRPF3 PRPF31 PRPF38A PRPF38B PRPF4 PRPF40A PRPF6 PRPF8 PRPS1 PRR12 PRR14L PRRC2A PRRC2B PRRC2C PSIP1 PSMA4 PSMB4 PSMC1 PSMC2 PSMC3 PSMC4 PSMC5 PSMC6 PSMD1 PSMD10 PSMD11 PSMD14 PSMD2 PSMD3 PSMD4 PSMD6 PSMD8 PSME3 PSME3IP1 PSMG1 PSPC1 PTBP1 PTBP2 PTDSS1 PTER PTGR3 PTPN1 PTPN11 PTPN13 PTPN14 PTPN2 PTPN23 PUF60 PUM1 PURA PURB PUS7 PWP2 PYCR2 PYCR3 PYGB PYGL PYM1 QSER1 QTRT2 R3HCC1L RAB11FIP1 RAB14 RAB18 RAB1A RAB1B RAB21 RAB2A RAB3GAP1 RAB3GAP2 RAB5A RAB5B RAB5C RAB6A RAB9A RABEP1 RABL6 RACGAP1 RACK1 RAD50 RAD51C RADX RAE1 RAF1 RAI14 RALBP1 RALGAPA1 RALGAPB RALY RAN RANBP1 RANBP2 RANBP3 RANBP9 RANGAP1 RAP2B RAP2C RAPGEF6 RAPH1 RARS1 RASAL2 RASSF8 RAVER1 RBBP4 RBBP5 RBBP6 RBBP7 RBL1 RBM10 RBM12 RBM12B RBM14 RBM15 RBM17 RBM22 RBM25 RBM26 RBM27 RBM28 RBM3 RBM33 RBM34 RBM39 RBM4 RBM7 RBMX RBMX2 RBPJ RBSN RC3H1 RCC1 RCC2 RCL1 RCOR3 RDX RECQL RELA RELCH REPS1 REV3L REXO4 RFC1 RFC2 RFC4 RFLNB RFX6 RGPD8 RHBDD3 RHEB RHOA RHOG RIBC1 RIC8A RICTOR RIF1 RIMBP3 RIMKLA RING1 RINT1 RIOK1 RIOK2 RIPK2 RMND5A RNF10 RNF111 RNF113A RNF169 RNF2 RNF20 RNF40 RNPS1 RP9 RPA1 RPA2 RPA3 RPAP1 RPAP2 RPAP3 RPF2 RPL10 RPL10A RPL11 RPL12 RPL13 RPL13A RPL14 RPL15 RPL17 RPL18 RPL18A RPL19 RPL21 RPL22 RPL23 RPL23A RPL24 RPL26 RPL27 RPL27A RPL28 RPL29 RPL3 RPL30 RPL31 RPL32 RPL34 RPL35 RPL35A RPL36 RPL36A RPL37 RPL37A RPL4 RPL5 RPL6 RPL7 RPL7A RPL7L1 RPL8 RPL9 RPLP0 RPLP1 RPLP2 RPN1 RPN2 RPP25L RPP30 RPP38 RPRD1B RPRD2 RPS10 RPS11 RPS12 RPS13 RPS14 RPS15 RPS15A RPS16 RPS17 RPS18 RPS2 RPS20 RPS23 RPS24 RPS25 RPS26 RPS27 RPS27A RPS3 RPS3A RPS4X RPS5 RPS6 RPS6KB1 RPS7 RPS8 RPS9 RPSA RPTOR RRAGA RRAGD RRAS2 RRBP1 RREB1 RRM2 RRP12 RRP1B RRP7A RRP8 RRP9 RRS1 RSBN1L RSL1D1 RSPRY1 RSRC1 RTCA RTF1 RTN4 RTRAF RUFY1 RUVBL1 RUVBL2 S100A7 S100A8 S100A9 SACK1B SACK1D SACK1H SAFB SAFB2 SALL2 SAMM50 SANBR SAP130 SAP18 SAP30BP SAR1A SART1 SART3 SATB1 SBNO1 SBSN SCAF1 SCAF11 SCAF4 SCAMP1 SCAMP3 SCFD1 SCRIB SCYL2 SDC1 SDE2 SEC13 SEC16A SEC22B SEC23A SEC23B SEC23IP SEC24A SEC24B SEC61A1 SEC63 SECISBP2 SENP3 SENP6 SERBP1 SERPINB3 SERPINB4 SERPINH1 SET SETD1A SETD2 SETX SF1 SF3A1 SF3A2 SF3A3 SF3B1 SF3B2 SF3B3 SF3B4 SF3B5 SF3B6 SFN SFPQ SFSWAP SFXN1 SFXN4 SGF29 SH3GL1 SHCBP1 SHKBP1 SHMT2 SHTN1 SIK2 SIN3A SIPA1L1 SIPA1L2 SIPA1L3 SKA1 SKA2 SKA3 SKIC2 SKIC3 SKIC8 SKP2 SLAIN1 SLC16A1 SLC1A5 SLC25A1 SLC25A10 SLC25A11 SLC25A13 SLC25A19 SLC25A3 SLC25A4 SLC25A5 SLC25A6 SLC2A1 SLC30A5 SLC30A6 SLC30A7 SLC35G2 SLC38A1 SLC38A2 SLC3A2 SLC4A1AP SLC4A7 SLF2 SLFN11 SLIT2 SLK SLMAP SLTM SLU7 SLX4 SMAP1 SMARCA1 SMARCA4 SMARCA5 SMARCAD1 SMARCB1 SMARCC1 SMARCC2 SMARCD1 SMARCD2 SMARCE1 SMC1A SMC2 SMC3 SMC4 SMC5 SMC6 SMCHD1 SMG1 SMG7 SMG8 SMG9 SMN1 SMPD4 SMPDL3B SNAP23 SNAP29 SNAP47 SNAPIN SNCA SND1 SNRNP200 SNRNP40 SNRNP70 SNRPA SNRPA1 SNRPB2 SNRPC SNRPD1 SNRPD2 SNRPD3 SNRPE SNRPF SNRPN SNU13 SNW1 SNX1 SNX17 SNX2 SNX9 SON SORBS1 SOWAHC SPAG5 SPAG7 SPAG9 SPART SPDL1 SPEN SPRR2D SPTAN1 SPTBN1 SPTBN2 SPTY2D1 SQSTM1 SRBD1 SRCAP SREK1 SREK1IP1 SRGAP2 SRM SRP14 SRP54 SRP68 SRP72 SRPK1 SRPK2 SRPRA SRPRB SRRM1 SRRM2 SRRT SRSF1 SRSF10 SRSF11 SRSF3 SRSF4 SRSF6 SRSF7 SRSF9 SSB SSBP1 SSR4 SSRP1 SSX2IP ST7 STAG2 STAT1 STAT3 STAU1 STAU2 STEEP1 STIM1 STIP1 STK39 STK4 STMN1 STOM STOML1 STOML2 STRAP STRN STRN3 STRN4 STT3A STT3B STUB1 STX12 STX5 STXBP4 SUB1 SUCLA2 SUCLG1 SUDS3 SUGP1 SUGP2 SUGT1 SUMO1 SUMO2 SUN1 SUN2 SUPT16H SUPT20H SUPT3H SUPT7L SURF4 SURF6 SUZ12 SVIL SYAP1 SYBU SYMPK SYNCRIP SYNE2 SYNRG TAB1 TAB2 TAB3 TACC1 TACC3 TADA1 TAF1 TAF10 TAF12 TAF15 TAF2 TAF3 TAF4 TAF4B TAF5 TAF5L TAF6 TAF6L TAF7 TAF8 TAF9 TAF9B TAGLN2 TANC1 TAOK1 TARBP2 TARDBP TARS1 TARS2 TASOR TASOR2 TBC1D10B TBC1D15 TBC1D23 TBC1D4 TBC1D5 TBCB TBCE TBK1 TBL1X TBL1XR1 TBL3 TBPL1 TCERG1 TCOF1 TCP1 TECR TELO2 TENT4B TES TET2 TEX10 TEX2 TFAP2A TFCP2 TFDP1 TFG TFIP11 TGM3 THEM6 THOC1 THOC2 THOC3 THOC5 THOC6 THRAP3 TIMELESS TIMM23B TIMM50 TIPIN TIPRL TJP1 TJP2 TKT TLE3 TLN1 TM9SF3 TMA16 TMED10 TMEM131 TMEM201 TMEM263 TMEM33 TMF1 TMOD2 TMOD3 TMPO TNIK TNKS TNPO3 TNRC6A TNRC6B TNRC6C TOE1 TOMM22 TOMM40 TOP1 TOP2A TOP2B TOP3B TOPBP1 TOPORS TOR1AIP1 TOX4 TP53 TP53BP1 TP53BP2 TPD52 TPD52L1 TPD52L2 TPM1 TPM3 TPM4 TPR TPX2 TRA2A TRA2B TRAP1 TRAPPC10 TRAPPC5 TRAPPC9 TRDMT1 TRIM25 TRIM27 TRIM28 TRIM33 TRIO TRIOBP TRIP11 TRIP12 TRIP13 TRIP4 TRIP6 TRIR TRMT10C TRMT1L TRMT6 TRPS1 TRRAP TSFM TSHZ3 TSLIG3A TSN TSNAX TSR1 TTC28 TTF2 TTK TUBA1A TUBA1C TUBB TUBB2B TUBB4A TUBB4B TUBB6 TUBG1 TUBGCP2 TUFM TUT4 TUT7 TWF1 TWNK TXLNA TXLNG TYMS U2AF1 U2AF2 U2SURP UBA1 UBA2 UBA5 UBAC2 UBAP1 UBAP2 UBAP2L UBE2D2 UBE2I UBE2M UBE2O UBE3C UBFD1 UBN2 UBP1 UBR4 UBR5 UBXN4 UBXN6 UFD1 UFL1 ULBP3 UNC45A UPF1 UQCRC1 UQCRC2 UQCRFS1 URB1 URI1 USP10 USP11 USP12 USP16 USP22 USP24 USP34 USP36 USP38 USP39 USP54 USP6NL USP7 USP9X UTP14A UTP15 UTP18 UTP4 UTRN VAMP3 VAMP7 VANGL1 VAPA VAPB VARS1 VBP1 VCP VCPIP1 VDAC1 VDAC2 VDAC3 VIM VIPAS39 VIRMA VLDLR VPS13C VPS13D VPS16 VPS33B VPS35 VPS35L VPS45 VPS4B VPS51 VPS52 VRK1 WAC WAPL WARS1 WASF2 WASHC2A WASHC2C WASHC3 WASHC4 WASHC5 WASL WBP11 WDCP WDHD1 WDR11 WDR18 WDR26 WDR3 WDR33 WDR36 WDR37 WDR41 WDR43 WDR44 WDR45 WDR46 WDR5 WDR6 WDR62 WDR7 WDR70 WDR75 WDR77 WDR81 WDR82 WDR83 WIPI2 WIZ WNK1 WNK3 WRN WRNIP1 XAB2 XPO1 XPO5 XPO6 XPO7 XPOT XRCC1 XRCC4 XRCC5 XRCC6 XRN1 XRN2 YARS1 YARS2 YBX1 YBX3 YEATS2 YES1 YIF1A YKT6 YLPM1 YPEL5 YTHDC2 YTHDF1 YTHDF2 YTHDF3 YWHAB YWHAE YWHAQ YWHAZ ZBTB2 ZBTB21 ZBTB33 ZBTB9 ZC3H11A ZC3H13 ZC3H14 ZC3H15 ZC3H18 ZC3H4 ZC3H7A ZC3HAV1 ZCCHC17 ZCCHC3 ZCCHC8 ZDBF2 ZFC3H1 ZFHX4 ZFP1 ZFP82 ZFR ZFYVE16 ZFYVE27 ZFYVE9 ZGRF1 ZHX2 ZKSCAN4 ZMYM1 ZMYM2 ZMYM3 ZMYM4 ZMYND8 ZNF106 ZNF148 ZNF250 ZNF281 ZNF318 ZNF326 ZNF335 ZNF384 ZNF451 ZNF512B ZNF516 ZNF518B ZNF536 ZNF598 ZNF609 ZNF638 ZNF644 ZNF687 ZRANB2 ZSCAN20 ZSWIM8 ZW10 ZYX
